Paper: PMC4899846 (part 3 of 3)
Source: Rummagene, which extracts columns of genes from supplementary tables. Genes are given as human symbols even where the study used another organism, and not in the table's order.

Column: ncomms11795-s4.xlsx-down-regulate_gene_list-GENE
Caption: Supplementary Data 3Raw data of quantitative global proteomics from human H1299 cells
Genes (114): ITGB1, SPR, MAGEA1, SON, EPHA2, GFAP, MYO1C, AHNAK2, MVP, INA, POLR1E, ACADVL, FLNB, ZYX, ITGA6, COTL1, COPS8, AKAP8, CTSA, MYOF, KRT8, VASP, ATL3, LACTB2, OPA1, YLPM1, HMGA2, RPN1, CRIP2, UAP1, AHSG, KRT2, ANLN, EPPK1, UGDH, FSCN1, CTAG1B, LGALS1, GLG1, ERAP1, NEFM, CD44, SEC22B, GAGE4, PCYT1A, NT5E, TPX2, EHD1, CCN1, ANXA1, HSPB1, SLC7A5, DHX38, DECR1, TMTC3, M6PR, AHNAK, MTX2, PNO1, SQSTM1, COMT, FRYL, TRIP12, VIM, IMPA1, VAPA, LSG1, NIBAN2, SEC13, RAB2A, CAV1, TFRC, SPATS2L, PLIN3, ZW10, HIBCH, KRT18, GRHPR, HACL2, PQBP1, BLVRB, DBNL, ANXA2, AXL, ARL6IP1, GAGE2D, ANXA4, MAGEA10, CNN2, USP16, FABP5, LDLR, OGT, NDUFV1, NCEH1, FOSL1, POLR1G, LAGE3, MYG1, CAVIN1, CLPTM1, ISYNA1, LIMA1, NDUFA6, ELOVL1, ETHE1, RTN4, STK4, HLA-B, PAFAH1B1, PPP1R18, MAP2K3, OCIAD1, MAGEA4
